Gene lists read by software from the paper's tables and supplementary files (Rummagene). Names were converted to human gene symbols, whatever the organism studied; row order is not kept.

Genes (260): PTMS LGALS3 CLIC3 LGALS1 QDPR TLN1 TPM3 NPM1 PRTN3 VIM FANK1 TPM4 KRT6B CAPNS1 CYB5R3 OGN RPS19 TTR S100A9 DDAH1 CLIC1 YWHAZ BPIFB1 RPSA KRTAP11-1 MFAP4 CKB AGER RBM3 TPI1 GAPDH FBN1 KRT18 HNRNPH3 VCL RNASE2 RPGR HBA1 SFTPB HNRNPK AK1 AMER3 FGA BHLHE41 PML TFAP2C SUB1 YWHAE PDIA6 APOA2 HSP90B1 LUM ARHGDIA ORM1 CLU SCGB1A1 SERPINB6 PSMB3 H4C1 POSTN HSPG2 ANXA5 ANXA3 PIK3CB FN1 PDLIM1 PPIA DES HSPA5 SOD1 TXN CAPS SERPINC1 ALDH2 PRDX6 ATP5F1B LDHA MFAP2 DSTN VTN MT-CO2 ELN PAFAH1B2 RIPOR2 S100A13 PPIB PFN1 MYLK TF MIF S100A8 BLVRB PRDX5 PSME2 RAN EEF1D LMNA LYZ ACTBL2 PABPN1 KRTAP10-11 PRDX2 H3-7 SERPINA3 RAB11FIP1 HNRNPA3 LAMB2 CTSH SH3BGRL HLA-A GSTP1 ENO1 CAMP PSMB9 CSTB CTSD TAGLN ESD COL6A1 DPP7 FGG RPS28 APCS DDAH2 CORO1A YWHAB FTL NPC2 HSPA8 CAVIN1 ITIH4 PRDX3 HSPB1 RPS14 COL1A1 ARPC5 TPPP3 BGN WARS1 DPYSL3 GANAB B2M ORM2 GPX3 TBXT CTSB TGM2 PHF3 CEACAM6 RPL12 FAT3 RPS21 COL14A1 HSPB6 UFM1 SH3BGRL3 DCN SOD3 TKT S100A4 SELENBP1 BUD13 LASP1 HBD PTMA FTH1 BID HPX PCMT1 HBB LAP3 THY1 MPO FLNA CAPG PDZD2 CALR CAT LOXL1 RPLP2 TAGLN2 ANXA1 PRDX1 VCP PKM NID1 LGALS3BP TPP1 ALYREF APOA1 HNRNPA2B1 COL1A2 HMGB2 DPT MZB1 ACP5 FABP5 DNAH8 PSMB6 HP ALDOA PARK7 TYMP CRYAB LCP1 MSN VAT1 MYL6 CYB5A PEBP1 TUBB TINAGL1 NHERF2 S100A6 FKBP1A P4HA2 FGB AGR2 ATP5F1A SLC4A1 AHSG KRTAP16-1 KCTD12 PDCD6 SHROOM3 MYH11 NCBP2AS2 DPYSL2 CNN1 CFL1 ERH S100A11 RPS20 ASAH1 A1BG NAPSA ABHD14B JCHAIN C3 AMBP SUSD2 PRELP CTSC COL6A2 MYL9 CA1 PDIA3 GPX1 COL4A2 COL6A3 SERPINA1 CA2 RP1 EMILIN1 CDH13 MDH2 HSPE1 BCAM APRT P4HB
Column: DataSheet_2.xlsx-Supplementary_File1_LFQ_triplic-Unnamed_76

Genes (71): CLU PRELP GAPDH HSPA5 KRT18 RPSA ANXA5 FGA FABP5 GANAB TAGLN TPM4 PRDX1 PTMS PRDX6 PFN1 FTH1 HSPB1 CA1 COL6A3 LUM AHSG PPIA MYL6 YWHAZ OGN ALDOA TTR APCS H4C1 S100A6 LGALS1 TAGLN2 HBB LCP1 AGER GSTP1 HP FLNA DCN HNRNPA2B1 COL6A1 LGALS3 TPI1 TF LMNA APOA1 HPX CAPNS1 PRDX3 BGN HNRNPK PRDX2 COL1A1 SOD1 PPIB ENO1 SH3BGRL3 COL6A2 COL1A2 HBA1 SERPINA1 CAT TGM2 TUBB HSPG2 VIM HBD VTN PEBP1 S100A8
Column: DataSheet_2.xlsx-Supplementary_File2_LFQsingPat-Unnamed_42; DataSheet_2.xlsx-Supplementary_File_4_LFQ_Stages-Unnamed_29; DataSheet_2.xlsx-Supplementary_file_5_CTRLvsSTaI-Gene_names; DataSheet_2.xlsx-Supplementary_file6_CTRLvsSTaII-Gene_names; DataSheet_2.xlsx-Supplementaryfile7_CTRLvsFVC_75-Gene_names; and 1 more

Genes (20): APOA1 HNRNPA2B1 PRDX2 PRELP VIM COL6A3 TAGLN2 LGALS1 HBB COL1A1 APCS OGN COL6A2 TPI1 TAGLN HBA1 COL6A1 COL1A2 HSPB1 H4C1
Column: DataSheet_2.xlsx-Supplementary_File3_LFQ_PCA-Gene_names

Paper: PMC10844556
